Paper: PMC11973789
Source: Rummagene, which extracts columns of genes from supplementary tables. Genes are given as human symbols even where the study used another organism, and not in the table's order.

Column: jitc-13-4-s014.docx-1-Target
Genes (9): CD28, ENTPD1, CD8A, PTPRC, CCR7, CD4, CTLA4, HAVCR2, TOX
